Source: Rummagene, which extracts columns of genes from supplementary tables. Genes are given as human symbols even where the study used another organism, and not in the table's order.

Genes (6): BCL2, ESR1, KDR, PARP1, PPARG, SRC
Column: 41598_2025_Article_95810.nxml-Table_1-Gene

Genes (357): ABCB1, ABCC1, ABCG2, ABL1, ABO, ACADM, ACAT1, ACE, ACHE, ACP3, ADAM17, ADH1C, ADH5, ADK, ADORA1, ADORA3, AHCY, AKR1B1, AKR1C1, AKR1C2, AKR1C3, AKT2, ALB, ALDH2, ALDOA, ALOX12, AMD1, AMY1A, AMY1B, AMY1C, AMY2A, ANG, ANXA5, APAF1, APOA2, APP, APRT, AR, ARG1, ARG2, ARHGAP1, ARL5A, ATOX1, ATP4A, ATP4B, AURKA, B3GAT1, BACE1, BCAT2, BCHE, BCL2, BHMT, BIRC7, BMP7, BST1, CA1, CA12, CA13, CA2, CA3, CA4, CA5A, CA5B, CA6, CA7, CA9, CASP1, CASP3, CASP7, CBR1, CBS, CCL5, CCNA1, CCNA2, CCNB1, CCNE1, CCNT1, CD1A, CD209, CDA, CDC42, CDK1, CDK2, CDK5R1, CDK6, CDK7, CES1, CES2, CFB, CFD, CHEK1, CHIT1, CHRNA7, CLEC4M, CLK1, CMA1, CRABP2, CSNK1G2, CTNNA1, CTSD, CTSF, CTSG, CTSK, CTSS, CYP19A1, CYP1B1, CYP2C9, DCK, DDX39B, DHFR, DHODH, DNM1, DNMT1, DPEP1, DPP4, DTYMK, DUSP3, DUSP6, DYRK1A, EDNRA, EGFR, EIF4E, ELANE, EPHA2, EPHB4, EPHX2, ERBB4, ERI1, ERN1, ESR1, ESR2, ESRRG, F10, F11, F2, F7, FABP3, FABP4, FABP6, FABP7, FAP, FDPS, FECH, FFAR1, FGFR1, FGG, FHIT, FKBP1A, FNTA, FUT4, FUT7, GALE, GART, GC, GCDH, GCK, GLTP, GMPR, GMPR2, GNPDA1, GPI, GRM2, GRM5, GSK3B, GSR, GSTA1, GSTA3, GSTM1, GSTM2, GSTO1, GSTP1, GSTT2B, GUSB, HADH, HAGH, HCK, HDAC8, HEXB, HINT1, HK1, HMGCR, HNF4G, HPN, HPRT1, HRAS, HSD11B1, HSD17B1, HSD17B2, HSD17B3, HSP90AA1, HSPA8, IGF1, IGF1R, IL2, IMPA1, IMPDH1, IMPDH2, INSR, ISG20, ITK, JAK2, JAK3, KAT2B, KDR, KIF11, KIT, KLK1, KLK2, LCK, LCN2, LGALS2, LGALS3, LTA4H, LYZ, MAN1B1, MAOB, MAP2K1, MAP4K4, MAPK1, MAPK10, MAPK12, MAPK14, MAPK8, MAPKAPK2, MET, MIF, MME, MMP1, MMP12, MMP13, MMP2, MMP3, MMP8, MMP9, MTAP, MTHFD1, NMNAT1, NMNAT3, NOS2, NOS3, NOX4, NQO1, NQO2, NR1H2, NR1H3, NR1H4, NR1I2, NR3C1, NR3C2, NT5M, NTRK1, OAT, ODC1, OTC, PAH, PAK6, PAPSS1, PARP1, PCK1, PDE3B, PDE4B, PDE4D, PDE5A, PDGFRB, PDHB, PDK2, PDPK1, PGD, PGR, PIK3CG, PIM1, PIM2, PIM3, PITPNA, PKLR, PLA2G10, PLA2G1B, PLA2G2A, PLA2G5, PLAU, PLG, PNMT, PNP, POLB, PPARA, PPARD, PPARG, PRKACA, PRKCQ, PRMT1, PTGS1, PTPN1, PTPN11, PYGL, RAB11A, RAB5A, RAC2, RAF1, RAN, RARA, RARB, RBP4, REG1A, REN, RHEB, RHOA, RNASE2, RNASE3, RXRA, S100A9, SDS, SEC14L2, SELE, SELP, SERPINA1, SERPINE1, SETD7, SHBG, SHMT1, SLC5A2, SOD2, SORD, SQLE, SRC, ST14, ST3GAL3, STAT1, STS, SULT1E1, SULT2A1, SULT2B1, SYK, TAP1, TAS2R31, TEK, TERT, TGFBR1, TGM3, THRA, THRB, TK1, TNK2, TNKS, TNKS2, TOP1, TPH1, TPI1, TRAPPC3, TRDMT1, TTR, TYMS, UCK2, UMPS, VDR, XIAP, YARS1, ZAP70
Column: 41598_2025_95810_MOESM1_ESM.xls-Sheet1-Supplement_1_The_386_single_targets_of_Hesperetin

Paper: PMC11958725
